Paper: PMC11681203
Source: Rummagene, which extracts columns of genes from supplementary tables. Genes are given as human symbols even where the study used another organism, and not in the table's order.

Column: 41419_2024_7240_MOESM1_ESM.docx-4-Gene_Symbol
Genes (10): HADHA, BCLAF1, GPR37, HSP90AB1, TUBB4B, CKAP4, SFXN1, KRT73, ATP1A1, EEF1G
